Paper: PMC4098692
Source: Rummagene, which extracts columns of genes from supplementary tables. Genes are given as human symbols even where the study used another organism, and not in the table's order.

Column: 1472-6882-14-230-S1.xls-Supporting_information-Unnamed_1
Caption: The Affymetrix SNP array 5.0 was used in all KoGES subjects [20] and in 9**1**  Additional file 1The oligonucleotide sequences of primers and UOPs for 15 SNPs genotyped in a KCMS population  Click here for file
Genes (12): CETP, LPL, LIPG, ABCA1, ANGPTL3, APOA5, LIPC, APOB, APOC1, HMGCR, FADS1, TRIB1
